Paper: PMC12896018
Gene lists read by software from the paper's tables and supplementary files (Rummagene). Names were converted to human gene symbols, whatever the organism studied; row order is not kept.

Column: 40035_2026_538_MOESM1_ESM.pdf-0-Unnamed_1
Genes (6): ACTBL2, ACTR1A, ACTR1B, ADAR, AKAP9, ALDH18A1
